Gene lists read by software from the paper's tables and supplementary files (Rummagene). Names were converted to human gene symbols, whatever the organism studied; row order is not kept.

Genes (5): CYP17A1, CYP1A2, ESR1, HSD17B2, UGT1A9
Column: v1.xml-Table_3-Gene

Paper: PMC4214251
